Gene lists read by software from the paper's tables and supplementary files (Rummagene). Names were converted to human gene symbols, whatever the organism studied; row order is not kept.

Genes (26): FGF11, FGF8, FGF3, FGF22, FGF18, FGF16, FGF2, FGF17, FGF21, FGF9, FGFR3, FGF14, FGFR4, FGFR1, FGF4, FGF20, FGF13, FGF10, FGF5, FGF7, FGF6, FGF23, FGFR2, FGF12, FGF1, FGF19
Column: pone.0220173.s003.xlsx-Sheet1-Unnamed_1
Caption: were observed, with no significant difference in the expression of other FGFs and FGFRs (**S3 Table**)  Comparison between expression of FGF-FGFR signaling pathway genes and TP53 codon 72 polymorphism.(XLSX)  Click here for additional data file

Paper: PMC6675066
